Paper: PMC2532782
Source: Rummagene, which extracts columns of genes from supplementary tables. Genes are given as human symbols even where the study used another organism, and not in the table's order.

Column: EDR2008-312060.nxml--Symbols
Caption: and 222 probesets, respectively. The intersection is 21 probesets, corresponding to 19 individual genes (**Table 2**)  Results, use-case scenario 4. Genes specific for both pancreatic islets and pituitaryDNAJB9SCG5SCG2MON2CHGALOH11CR2AZNF91INSM1CNGA3CACNA1FPAMTMEM30BGNASALPK3FAM18BPCSK1NRNF128C9orf135LOC653275
Genes (37): GP2, ISL1, SCG5, ERO1B, TPPP3, SCG3, DNAJC12, NKX2-2, ELL2, PTPRN, APBB2, PPY, REG1B, SCGB2A1, SST, SLC39A14, REG3A, SLC30A8, RAB3B, INS, SCGN, PNLIPRP1, CFTR, LCN2, GCG, IAPP, SCG2, CRP, REG3G, CITED2, STBD1, FOXA2, PCSK1, PDK4, MMP7, GOLPH3L, GNAS

Column: EDR2008-312060.nxml--Symbol
Genes (18): CNGA3, PAM, INSM1, PCSK1N, SCG2, SCG5, CDC50B, CACNA1F, VWA5A, GNAS, CHGA, RNF128, ZNF91, ALPK3, DNAJB9, CFAP95, MON2, TVP23B
